Paper: PMC11059154
Gene lists read by software from the paper's tables and supplementary files (Rummagene). Names were converted to human gene symbols, whatever the organism studied; row order is not kept.

Column: 41598_2024_Article_60419.nxml-Table_3-Function; 41598_2024_Article_60419.nxml-Table_4-Function
Genes (11): F12, F2, F7, F9, F5, F3, F8, F11, F10, ATP5PF, MAMLD1
